Source: Rummagene, which extracts columns of genes from supplementary tables. Genes are given as human symbols even where the study used another organism, and not in the table's order.

Genes (9): F8 ATP5PF F10 F11 F2 F7 F5 F9 F3
Column: sensors-21-02056.nxml--Feature
Caption: that can be used for rapid diagnosis. This paper uses 11 features shown in **Table 1**  Time domain featuresF1F2F3F4F5F6F7F8F9F10F11

Paper: PMC7999413
